Paper: PMC12847853
Gene lists read by software from the paper's tables and supplementary files (Rummagene). Names were converted to human gene symbols, whatever the organism studied; row order is not kept.

Column: mmc6.pdf-0-A2M
Genes (5): APOM, FSCN1, HGFAC, MST1, RGN

Column: mmc6.pdf-0-ALB
Genes (5): COL1A1, EFEMP1, ITIH3, PCLO, SERPINC1

Column: mmc6.pdf-0-AMY1
Genes (6): COL2A1, F5, IGFBP2, KIF27, PDCD2, THBS4

Column: mmc6.pdf-0-AOC3
Genes (5): COL3A1, FGB, IGF2R, LUM, PLG

Column: mmc6.pdf-0-APOA1
Genes (5): COL6A1, FMOD, ITIH2, MIA2, PZP

Column: mmc6.pdf-1-SGSM1; mmc6.pdf-2-SGSM1
Genes (8): AFM, ARHGEF28, FRY, NUP43, PLG, SERPINC1, SPRR2B, TGM1

Column: mmc6.pdf-1-ITIH2
Genes (7): CASP14, GSDMA, POF1B, PTPRZ1, RAB43, SPRR1A, UEVLD

Column: mmc6.pdf-1-IL1RN
Genes (7): ARG1, EIF1, FBLN1, POLR1B, PPL, STING1, TF
